Paper: PMC12144060
Source: Rummagene, which extracts columns of genes from supplementary tables. Genes are given as human symbols even where the study used another organism, and not in the table's order.

Column: 10528_2024_Article_10808.nxml-Table_1-Gene
Genes (19): CLEC2B, DPYSL2, ETV5, LPIN1, LYPD6B, MEIS2, NLRP11, NRIP1, RGS20, SCAND3, SCARF1, SGCB, SLC12A8, THAP10, TMOD1, VCAM1, WASF1, ZAP70, ZNF711
